Paper: PMC11374694
Source: Rummagene, which extracts columns of genes from supplementary tables. Genes are given as human symbols even where the study used another organism, and not in the table's order.

Column: JCMM-28-e70065.nxml-TABLE_2-Gene
Genes (9): MX2, EGR1, SPINK1, SPRR2D, UNC5B, DNAH17, CXCL10, CYP4F11, IL36RN

Column: JCMM-28-e70065-s001.docx-0-Gene_name
Genes (26): CCL5, GDA, C2CD4C, PLCB2, TNMD, CXCL10, DHRS9, RGS8, CCL20, FA2H, RLBP1, AQP5, HMOX1, EGR1, MATN1, IFI44L, IL36RN, ELFN2, RSAD2, MX2, SKAP1, HOPX, IGFBP1, GAPDH, GNAT2, PCP4
